Paper: PMC9209330 (part 2 of 3)
Gene lists read by software from the paper's tables and supplementary files (Rummagene). Names were converted to human gene symbols, whatever the organism studied; row order is not kept.

Column: 41417_2021_347_MOESM4_ESM.xls-C000-EXKBCS-Gene
Caption: In the 14 included EP tumour samples, the analyses identified a total of 15,**2**  Supplemental Table 2
Genes (1238): A2M, ABCA8, ABCB5, ABCB8, ABCC1, ABCC3, ABHD3, ABI2, ABRA, ACACB, ACAN, ACCSL, ACOT8, ACOXL, ACP6, ACP7, ACRBP, ACSM2A, ACTC1, ACTR3B, ACVR2A, ADAM12, ADAM2, ADAM33, ADAMTS12, ADAMTS2, ADAMTS20, ADAMTSL3, ADCY10, ADCYAP1, ADGB, ADGRA1, ADGRB2, ADGRD1, ADGRE2, ADGRG1, ADGRL3, ADGRL4, ADNP2, ADORA3, ADPRH, AFF1, AFM, AGBL2, AGO3, AGTR1, AGXT2, AHNAK2, AHR, AIRE, AK7, ALDH1L1, ALDH7A1, ALK, ALOX15, ALOX5, ALPL, AMBN, AMBP, AMIGO1, AMMECR1L, AMPD1, ANHX, ANK1, ANK2, ANKRD17, ANKRD30B, ANKRD33B, ANKRD63, ANKS1A, ANPEP, AOX1, AP1G1, APOA2, APOB, APOH, AQP6, AQR, ARAP1, ARHGAP20, ARHGAP30, ARHGAP33, ARHGAP36, ARHGAP4, ARHGAP44, ARHGEF17, ARID1A, ARID2, ARMC12, ARMC2, ARRB1, ARSA, ASB15, ASB17, ASB8, ASH1L, ASPNAT, ASS1, ASTN1, ASXL3, ATP13A4, ATP13A5, ATP1A2, ATP6V1E2, ATXN2L, AUTS2, AXIN1, AZU1, B3GALNT1, B3GALT1, B3GAT1, B4GALNT4, BANK1, BARHL2, BAZ1B, BAZ2A, BBS10, BCAT1, BCL3, BEX5, BID, BMPR1B, BNIP5, BPIFB6, BRD1, BRINP1, BRWD1, BSCL2, BSG, BTBD17, BTG4, BTNL9, BUD13, BUD23, C12orf42, C1QA, C1QTNF3, C3AR1, C5AR1, C6orf118, CABP4, CACNA1E, CACNA1I, CACNA1S, CACNA2D3, CACNG8, CADPS2, CALCRL, CALR3, CAMK2A, CAMK2B, CAMK2D, CAPN9, CARD8, CASP10, CASP8, CASP9, CASZ1, CATSPERB, CBARP, CBLL2, CBS, CCAR1, CCDC141, CCDC158, CCDC159, CCDC172, CCDC190, CCDC33, CCDC39, CCDC54, CCDC57, CCDC60, CCDC80, CCDC88A, CCM2, CCNB3, CCND1, CCNL2, CCNT2, CD163, CD86, CD93, CD99, CDC37, CDC42BPA, CDC42BPB, CDC42BPG, CDH10, CDH11, CDH20, CDK14, CDK20, CDX1, CDYL2, CEACAM5, CEACAM8, CELSR2, CENPC, CENPF, CEP112, CEP164, CEP170, CEP250, CEP70, CFAP44, CFAP69, CFAP91, CGNL1, CHD6, CHD7, CHFR, CHIT1, CHL1, CHMP7, CHRNA9, CHRNB3, CHST15, CILP2, CLASP1, CLCA1, CLEC4C, CLEC9A, CLIC5, CLPSL2, CMKLR1, CNDP1, CNGA1, CNGA4, CNNM4, CNOT12, CNR1, CNR2, CNTN3, CNTN5, CNTNAP3, CNTROB, COL11A1, COL12A1, COL1A2, COL20A1, COL24A1, COL2A1, COL3A1, COL4A1, COL4A2, COL4A4, COL6A3, COL6A6, COL9A1, COL9A2, COPE, COPS4, CPA1, CPNE2, CPNE7, CPT1B, CPT1C, CPT2, CR1L, CRACR2A, CREG2, CRHR2, CRISP3, CRNKL1, CRYGN, CSMD2, CSMD3, CTC1, CTHRC1, CTNNA1, CTNNA2, CTNND2, CTSK, CUL9, CUTC, CYB5R3, CYLC1, CYLC2, CYP11B1, CYP24A1, CYP2A7, CYP2C8, CYP2C9, CYP2F1, CYP2J2, DACT3, DCBLD2, DCHS2, DDX4, DDX47, DENND2A, DENND4A, DEPDC7, DGCR8, DGKB, DHX37, DISP1, DISP3, DKKL1, DLC1, DLG2, DLGAP1, DMBT1, DMD, DNAAF1, DNAH11, DNAH17, DNAH3, DNAH5, DNAH8, DNAI3, DNAJB13, DNMT3A, DNMT3L, DOC2A, DOCK2, DOCK3, DPH1, DPY19L3, DPYD, DPYS, DSP, DSPP, DST, DSTYK, DTHD1, DTNA, DUOX2, DUS3L, DUSP7, DVL3, E2F4, EAF1, EARS2, EBF2, EBF4, ECPAS, EFCAB12, EFCAB13, EFR3B, EGFLAM, EGLN1, EIF1AD, EIF3M, EIF4E1B, ELN, ELOVL5, EMC10, EME1, EML1, EML6, ENPP3, ENPP6, EP300, EPDR1, EPHA4, EPM2A, EPS8L3, ERCC1, ERVW-1, EVPL, EXO1, EYA2, EYA4, EYS, F5, FAM111A, FAM194C, FAM24A, FAM47A, FAP, FASN, FAT2, FAT3, FBN1, FBN2, FBN3, FBXO34, FBXO40, FBXO42, FCHSD2, FCRL1, FCRL6, FGA, FGFR2, FHAD1, FHDC1, FIS1, FLG, FLG2, FLNA, FLNB, FLRT1, FLRT2, FLT1, FLT3, FMO3, FMOD, FMR1NB, FNDC4, FOLR3, FOSL2, FOXI2, FOXJ2, FRA10AC1, FREM3, FRY, FSCB, FSIP2, FZR1, GAL3ST3, GALNT15, GARIN1A, GCN1, GGN, GIT1, GJA10, GLI2, GLRA2, GLRB, GMEB1, GMNC, GNAT3, GNG5, GOLIM4, GOLPH3, GOPC, GORASP2, GP1BB, GP5, GPR15, GPR158, GRAMD1B, GRB10, GRHL2, GRIK2, GRIN2A, GRM4, GRM7, GTF2IRD1, GUF1, GXYLT2, H1-0, H3-3B, HAPLN3, HARS1, HDAC1, HDAC4, HEATR1, HEATR6, HECTD4, HECW2, HEPACAM2, HES3, HGFAC, HHIPL2, HIVEP3, HMX3, HNRNPA1, HNRNPLL, HNRNPUL1, HOXC8, HRH3, HSD11B1, HSPA12B, HSPG2, HTR1D, HTRA1, IDUA, IFNW1, IGF2BP1, IGF2R, IGFN1, IGSF1, IGSF10, IGSF9, IKBKE, IL17RA, IL22, IL2RB, IL7R, ILF3, IMMP2L, INA, INPP5D, INPPL1, INSC, IPO13, IQCF3, IRF2BP1, IRF2BP2, ISLR, ISLR2, ISM2, ITFG1, ITFG2, ITGA3, ITGA8, ITGBL1, ITIH2, ITIH3, ITPKC, ITPRID1, IYD, IZUMO2, JKAMP, JMY, KANK4, KBTBD3, KCNB1, KCNB2, KCNH2, KCNH5, KCNH6, KCNT2, KCNU1, KCTD13, KCTD19, KDM4E, KHDRBS2, KIAA0513, KIAA1755, KIF11, KIF13A, KIF13B, KIF14, KIF17, KIF1C, KIF22, KIF7, KIR3DL1, KIRREL1, KIT, KLHDC8A, KLHL33, KLHL40, KLK5, KLRG1, KMT2B, KMT2D, KRT7, KRTAP11-1, KRTAP12-4, KRTAP5-1, KRTAP5-5, KSR2, L3MBTL3, LAIR1, LAMB1, LAPTM5, LAT, LATS1, LCK, LCN12, LGALS4, LGSN, LIFR, LILRB5, LIPC, LONRF2, LOXHD1, LPAR1, LPCAT3, LRAT, LRCH3, LRFN5, LRGUK, LRIF1, LRP11, LRP1B, LRP2, LRRC32, LRRC34, LRRC4C, LRRC53, LRRC63, LRSAM1, LTN1, LURAP1, LVRN, LYAR, LZTR1, MAEL, MAMLD1, MAP1S, MAP2K6, MAP2K7, MAP6, MAPRE2, MARCHF8, MARK4, MAST2, MBNL1, MCM2, MCM3AP, MCOLN1, MDK, MDN1, MECP2, MED12L, MED13L, MED15, MEF2C, MEGF8, MEOX2, MEP1A, MERTK, METTL25, METTL8, MFAP4, MFGE8, MGAT1, MICU3, MIER1, MIGA2, MITF, MKI67, MKNK1, MKRN1, MLXIPL, MMP1, MMP25, MOGAT2, MORC1, MORC2, MORF4L1, MOV10L1, MPEG1, MPHOSPH9, MRGPRE, MRGPRF, MRGPRX2, MRO, MROH2B, MRPL39, MS4A14, MS4A6E, MSH2, MSLN, MST1R, MT3, MTCL2, MTERF4, MTMR11, MTMR4, MTNR1B, MUC16, MUC17, MUC19, MUC4, MUC5B, MUC7, MX1, MYBPC3, MYCBP2, MYCBPAP, MYEOV, MYH1, MYH2, MYH7, MYH7B, MYH8, MYO1A, MYO1F, MYO1G, MYO5B, MYO9A, MYO9B, MYOM3, MYRF, MYRFL, NACA, NACC1, NALCN, NAPEPLD, NAV3, NCAN, NCKAP1L, NCKIPSD, NCOA6, NCOR1, NDUFA10, NES, NFASC, NFATC1, NFATC4, NHS, NHSL2, NHSL3, NLRP7, NME8, NOB1, NOL10, NOTCH3, NOX3, NOXA1, NPC2, NPPB, NR3C2, NRCAM, NRK, NRSN1, NRXN2, NSD3, NTM, NTNG2, NTRK3, NUP88, NWD1, NXPE2, NYAP2, OAS3, OBSCN, ODAD1, OIT3, OLFM3, OPN5, OR10A2, OR10A7, OR10H5, OR14C36, OR1E2, OR2AE1, OR2J1, OR2M7, OR2Z1, OR4B1, OR4X1, OR4X2, OR52E8, OR5B12, OR5B17, OR5D13, OR5J2, OR5M8, OR5T1, OR6C1, OR7C1, OR7D4, OR8J1, OR8K1, OR8K3, ORM1, OSGIN1, OTOA, OTOG, P2RY12, PADI2, PALD1, PALM3, PANK1, PANX1, PANX3, PAPPA, PAPSS2, PARP1, PASD1, PAX1, PAX4, PAXIP1, PC, PCDH10, PCDH15, PCDH18, PCDHA1, PCDHA11, PCDHA13, PCDHA2, PCDHA3, PCDHAC2, PCDHB4, PCDHGA2, PCGF2, PCIF1, PCK1, PCLO, PCSK5, PCSK6, PCYT1B, PDE2A, PDE9A, PDGFD, PDIA5, PDLIM3, PDZD2, PEG3, PEX5, PEX7, PGAP2, PGAP4, PGBD1, PHACTR4, PHEX, PHLDB1, PHLPP2, PHRF1, PHTF1, PI16, PIEZO2, PIGZ, PIK3C2A, PIK3CD, PIK3IP1, PIK3R4, PITRM1, PIWIL2, PIWIL3, PKDREJ, PKHD1L1, PLCH1, PLCZ1, PLD4, PLEKHA5, PLEKHG3, PLEKHG7, PLEKHM2, PLK5, PMEPA1, PML, PMPCA, PNLIP, PNPLA1, POC1B, PODNL1, PODXL2, POLD4, POLE, POLR3B, POU2AF1, POU6F1, PPFIA2, PPFIA3, PPFIBP1, PPM1H, PPP1R3A, PRAMEF12, PRB2, PRC1, PREX1, PREX2, PRICKLE2, PRKCI, PRKDC, PRMT8, PROKR2, PRR23B, PRRX1, PRSS36, PSD3, PSD4, PSG3, PSMD8, PTBP3, PTCH2, PTDSS1, PTH1R, PTK2B, PTPDC1, PTPN5, PTPRB, PTPRD, PTPRN2, PTPRR, PTPRS, PTX4, PXDNL, PXN, PXYLP1, PYHIN1, RAB17, RAB32, RAB3C, RABL3, RADIL, RAI1, RANBP9, RASGRP2, RASGRP4, RBM20, RBM22, RBM5, RBMXL3, RBPJ, REDIC1, RETREG2, REXO1, RGL3, RGPD4, RGS20, RHBDF1, RHBG, RHOBTB2, RIC8A, RIMBP2, RIMS2, RNF214, ROCK1, ROM1, RP1, RPTN, RPTOR, RSF1, RSPH4A, RSPH6A, RSPH9, RTCB, RYR1, RYR2, SAFB2, SALL1, SALL3, SAMD14, SAMD15, SAMD9L, SAMSN1, SAXO4, SBK1, SBNO1, SCAMP5, SCARF2, SCGB1D2, SCN11A, SCN4A, SCNN1D, SDHA, SDHAF3, SEL1L3, SELE, SEMA5B, SEPTIN4, SEPTIN9, SERPINA1, SERPINB10, SERPINE1, SERPINH1, SERTAD1, SETBP1, SETD1B, SF3B1, SFI1, SGIP1, SH2B3, SH2D3C, SHANK2, SHANK3, SHC1, SHC2, SHROOM3, SIGLEC15, SIK3, SIPA1L3, SIRT1, SIX5, SKOR1, SLC10A4, SLC12A4, SLC17A2, SLC19A1, SLC22A24, SLC24A3, SLC25A24, SLC29A2, SLC2A10, SLC38A12, SLC39A14, SLC4A11, SLC4A3, SLC5A3, SLC5A8, SLC5A9, SLC6A5, SLC7A14, SLC7A4, SLC8A1, SLCO2B1, SLCO4C1, SLIT2, SLIT3, SLITRK4, SLX4, SMAD6, SMARCA4, SMG7, SMG8, SMPD3, SMR3B, SNAP25, SNAP29, SNAP91, SNAPC5, SNRPA, SNX2, SNX25, SNX5, SOAT2, SORBS2, SORCS3, SOX14, SP2, SPACA1, SPARC, SPG21, SPIRE2, SPMAP2, SPMIP2, SPMIP3, SPMIP4, SPPL3, SPTBN4, SPTBN5, SPTLC2, SRBD1, SRL, SRM, SRPK2, SRRM2, SSTR1, SSTR4, ST7L, STAB2, STMND1, STXBP5L, SULT1C3, SUN5, SUSD2, SV2B, SYCE2, SYCP2L, SYNE1, SYNGR3, SYNPO2L, SYT10, SYT16, TAAR6, TAB2, TAC3, TACC2, TAF4, TAF7L, TAPBP, TAPT1, TAS1R2, TAS2R60, TBC1D10C, TBC1D14, TBC1D2, TBC1D22A, TBCC, TBXAS1, TCAF1, TCF20, TCF4, TCF7L1, TCIRG1, TCP11, TECTA, TENM3, TENM4, TET3, TEX15, TEX2, TGM1, TGM3, THADA, THEM5, THEMIS2, THRA, THSD7B, THUMPD1, TIE1, TLE6, TLL2, TLR3, TLX3, TM4SF4, TMC2, TMEM115, TMEM119, TMEM132B, TMEM132C, TMEM150B, TMEM151A, TMEM165, TMEM179B, TMEM183A, TMEM201, TMEM212, TMEM239, TMEM255A, TMEM259, TMEM94, TMLHE, TMPRSS15, TMTC1, TMUB2, TNK2, TOM1L2, TP53, TP53BP2, TP53I13, TPSG1, TRAF3IP2, TRAF7, TRANK1, TREML1, TRERF1, TRHDE, TRIM21, TRIM42, TRIM46, TRIM64C, TRIM66, TRIML2, TRIOBP, TRPM3, TRPM7, TSEN34, TSHZ2, TSHZ3, TSLP, TSPAN11, TSPAN14, TTC39C, TTLL10, TTLL6, TTLL8, TTN, TUBB8, TUBGCP5, TULP1, TXNDC15, TYRO3, UBALD2, UBE2O, UBN1, UBR4, UCP3, UGGT1, UNC13C, UNC45B, UNC79, UPF2, UQCC2, URB1, USH2A, USP13, USP45, UTRN, VAC14, VCAN, VDAC3, VPS41, VSIG10, VSIG10L, VWA1, VWA5B1, VWDE, VWF, WASF3, WDFY3, WDHD1, WDR35, WDR49, WDR62, WDR64, WDR87, WDR91, WDR97, WIZ, WNK1, WNK2, WNK4, XIRP2, XKR4, YAP1, ZAN, ZBBX, ZBTB3, ZBTB41, ZC3H12D, ZC3H18, ZEB2, ZFAND4, ZFHX3, ZFP42, ZFPL1, ZFPM1, ZIK1, ZMYM2, ZNF106, ZNF114, ZNF135, ZNF154, ZNF185, ZNF219, ZNF221, ZNF224, ZNF236, ZNF292, ZNF317, ZNF318, ZNF326, ZNF341, ZNF347, ZNF354B, ZNF358, ZNF383, ZNF384, ZNF43, ZNF454, ZNF469, ZNF497, ZNF521, ZNF527, ZNF548, ZNF549, ZNF551, ZNF563, ZNF569, ZNF577, ZNF613, ZNF627, ZNF648, ZNF670, ZNF700, ZNF737, ZNF75D, ZNF839, ZNF841, ZNF845, ZNF853, ZNF99, ZNRF3, ZSCAN32, ZSCAN5C, ZSWIM3, ZYG11B

Column: 41417_2021_347_MOESM4_ESM.xls-C000-HZGGV2-Gene
Caption: In the 14 included EP tumour samples, the analyses identified a total of 15,**2**  Supplemental Table 2
Genes (1157): ABCA2, ABCA9, ABCB1, ABCB5, ABCB8, ABCB9, ABCC2, ABCG1, ABTB3, ACSL6, ACSM6, ACTG2, ACTR1B, ADA, ADAM15, ADAM29, ADAM9, ADAMTS13, ADAMTS2, ADAMTS6, ADAMTSL1, ADCY1, ADGB, ADGRA1, ADGRA2, ADGRB1, ADGRV1, ADIPOR2, ADPGK, ADRA2A, AEBP1, AFF3, AGAP3, AGGF1, AGT, AGTR1, AGXT, AHCTF1, AHDC1, AHI1, AHNAK2, AHRR, AIP, AJAP1, AK9, AKAP6, AKIRIN2, AKR1C4, ALMS1, ALOX15, AMN1, AMOTL1, AMPD3, ANK1, ANK3, ANKEF1, ANKRD10, ANKRD24, ANKS1A, ANKS4B, ANO1, ANPEP, ANXA4, AOC2, APBA1, APBB1, APOB, APOE, AQP7, ARHGAP31, ARHGEF7, ARID1B, ARMCX5, ARMH4, ARNT, ASB10, ASNS, ASPM, ASXL1, ASXL2, ASXL3, ATAD1, ATF7IP, ATP10A, ATP13A3, ATP1A2, ATP1A3, ATP2A1, ATP2A3, ATP2C2, ATP6V0A4, ATP6V0D2, B4GALT3, BAAT, BAG6, BAIAP3, BAZ1B, BBS2, BBX, BCAS1, BCDIN3D, BCL3, BGN, BIRC5, BLK, BLTP1, BPIFA3, BPIFB1, BRPF3, BRSK2, BSN, BSPH1, BTNL9, C12orf57, C1QTNF9B, C1RL, C1orf198, C2orf72, C3orf70, C5, C8B, CABLES1, CACNA1A, CACNA1E, CACNA1I, CALB2, CAMKV, CAMSAP3, CAMTA1, CAP2, CARD8, CARS1, CASK, CASTOR1, CASZ1, CBS, CBX7, CC2D1A, CCDC150, CCDC158, CCDC28A, CCDC85A, CCNJL, CCR4, CD109, CD1C, CDC42BPA, CDH16, CDH19, CDH2, CDH20, CDH23, CDH7, CDH8, CDHR1, CDK5RAP2, CDKL4, CDX1, CEACAM1, CEACAM21, CEACAM7, CEBPE, CECR2, CELA1, CELF2, CENPC, CENPH, CENPK, CEP170B, CEP295, CEP85L, CFAP221, CFAP251, CFAP44, CFAP46, CFAP57, CFAP65, CFAP95, CFH, CFTR, CHD1L, CHD6, CHD7, CHIA, CHML, CHRM4, CHST8, CIC, CIMIP6, CIZ1, CLCN1, CLDN25, CLINT1, CMYA5, CNTN5, CNTNAP5, COG4, COL13A1, COL18A1, COL19A1, COL21A1, COL22A1, COL4A1, COL4A3, COL5A1, COL5A2, COL6A1, COL6A2, COL6A5, COL6A6, COL8A1, COL8A2, COLEC10, COPRS, CPA5, CPB2, CPNE8, CPS1, CPXM2, CREBRF, CREBZF, CRISP3, CSF2RA, CSGALNACT1, CSMD1, CSNK1G1, CTF1, CTNNAL1, CUL7, CXCR2, CYP1A1, CYP2C19, DAAM2, DAZAP1, DBT, DCAF13, DCAF7, DCC, DCHS1, DCHS2, DCLK2, DCT, DDR2, DDX31, DENND4B, DGKA, DHODH, DHX30, DHX57, DIAPH1, DIAPH3, DIPK1C, DISC1, DMGDH, DMRTA2, DMRTC2, DMXL1, DNAH1, DNAH10, DNAH14, DNAH3, DNAH5, DNAH6, DNAH7, DNAH8, DNAJC4, DNM1L, DOCK2, DOCK4, DOCK6, DOCK9, DOP1A, DPP6, DPY19L4, DPYSL3, DPYSL5, DSCAML1, DSG1, DSG2, DTNB, DUOX2, E2F1, EARS2, ECI1, ECM1, ECM2, EDEM1, EFCAB12, EFR3A, EFS, EGR2, EIF2AK2, EIF3F, EIF4E3, EIF4G1, ELAPOR1, ELAPOR2, ELMO1, EML6, ENOX1, ENTPD6, ENTREP1, ENTREP3, EP400, EPB41L1, EPB41L2, EPCIP, EPHA6, EPPK1, EPS15L1, ERC2, ERCC4, ERICH3, ERICH6, ESF1, ESR1, EXD3, EXOC2, EXTL1, EYA1, EYA2, EZH1, F11, FAM107B, FAM170A, FAM171B, FAM184A, FAM194C, FAM47E, FAM53B, FANCE, FANCM, FARP1, FAT2, FAT4, FBLN1, FBN2, FBRSL1, FBXL2, FBXL7, FBXO11, FBXW5, FCHSD1, FCRL3, FCRL6, FDCSP, FES, FGF2, FGFR3, FHIP1B, FIG4, FIGN, FILIP1, FKBP15, FLG, FLG2, FLNC, FMN1, FMN2, FMO2, FN1, FNIP1, FNIP2, FOXA2, FOXI1, FOXL1, FOXN3, FRAS1, FRK, FSHR, FSIP2, FSTL5, FXN, GABBR2, GABRA5, GABRG1, GABRG3, GABRQ, GAD1, GADL1, GALNT9, GCN1, GDF10, GET4, GGA3, GJA10, GLI1, GLIS3, GLS, GMPPA, GNAS, GNAT2, GNPTAB, GNS, GOLGA4, GOLGA6L2, GPATCH2L, GPHN, GPR132, GPR157, GPR179, GPR35, GPR37, GPR61, GPX7, GRAMD1A, GRIA1, GRIK4, GRIN2A, GRIN3A, GRP, GTF2IRD1, GTPBP6, GTPBP8, GYS1, GZMK, H1-7, HAPLN3, HAPLN4, HCK, HCN2, HCN3, HDAC9, HDHD3, HDX, HECTD4, HECW1, HELZ2, HEPACAM2, HEPH, HERC5, HHATL, HHIP, HHIPL1, HIC1, HIPK4, HK3, HM13, HMGB4, HMOX2, HNRNPK, HNRNPU, HSF1, HSPG2, ICAM2, ICAM5, IFIT3, IFNA5, IGDCC3, IGF2R, IGFALS, IGFN1, IGLON5, IGSF10, IGSF9, IKZF4, IL18BP, IL1RN, IL20RA, IL27RA, ILRUN, IMPG1, INO80, INPP5D, INSC, INTS5, IPO11, IQSEC2, IRAK2, IRF1, IRF2BPL, IRS1, IRS4, IRX1, ISLR2, ITGA1, ITGA9, ITGAL, ITIH3, ITPKC, JADE2, JAKMIP2, JHY, JPH2, KALRN, KAT6B, KAZN, KCNA6, KCNB2, KCNIP4, KCNMA1, KCNN1, KCNT2, KCTD16, KDM4A, KHDC3L, KIAA1549, KIAA1614, KIAA1958, KIF13B, KIF1A, KIF21B, KIF5B, KIF6, KIT, KLC4, KLF14, KLHL29, KLHL3, KLHL42, KLRC1, KMO, KMT2B, KNTC1, KRIT1, KRT18, KRTAP10-3, KRTAP12-3, KRTAP5-10, KRTAP6-3, KSR2, LAIR2, LAMC1, LAMC3, LBP, LCOR, LCT, LEPR, LGALS4, LGI3, LHX8, LILRA2, LILRB2, LIN28B, LIN7A, LIPE, LONP1, LOXL2, LOXL4, LPAR2, LRCH4, LRP1, LRP1B, LRP2, LRRC3, LRRC46, LRRC8C, LRRC9, LRRTM3, LRTM3, LTF, LTN1, LYG2, LZTS3, MACF1, MAD2L1BP, MAGI2, MALRD1, MAN2B1, MAP1B, MAP3K15, MAPK8, MAPKBP1, MAST4, MC4R, MCF2, MCF2L, MCM4, MCM9, MCMBP, MCPH1, MCRS1, MCTP2, MDC1, MDFIC, MDM2, MED12, MED17, MED25, MEIS3, MEP1B, METTL26, MFHAS1, MFSD6L, MGA, MGAM, MICAL2, MICAL3, MICALL1, MIEF2, MINAR1, MINDY4, MLXIPL, MOCS3, MOG, MPDU1, MPP7, MPST, MRE11, MRGPRX4, MROH2B, MRTFB, MS4A1, MSLN, MSR1, MTA2, MTA3, MTHFD1L, MTHFSD, MTPAP, MTR, MUC12, MUC16, MUC17, MUC19, MUC20, MUC22, MVB12A, MYH1, MYH13, MYH14, MYH6, MYH7, MYL7, MYO15A, MYO18B, MYO3B, MYO9A, MYO9B, MYRIP, MYSM1, NAA25, NACA, NAV1, NCAN, NCKAP1L, NCKAP5, NCKAP5L, NCOA1, NDUFA8, NECTIN2, NEDD1, NEDD4, NEGR1, NEK11, NEU3, NEUROD1, NFIC, NFKBIE, NIBAN2, NINL, NLRP11, NLRP14, NLRP4, NME9, NOL8, NOS1AP, NOTCH2, NPAP1, NPVF, NR3C2, NRBP1, NRG2, NRIP1, NRIP2, NRXN1, NT5C1A, NTM, NTRK1, NUBP2, NUP155, NUP160, NUP188, NUP205, NUP214, NUTM1, NXPE1, NYAP1, OR10G3, OR10G7, OR10G9, OR11A1, OR13F1, OR1C1, OR1L1, OR2B6, OR2H1, OR2L13, OR2T5, OR2W3, OR2Z1, OR3A1, OR4C16, OR52I1, OR5AS1, OR5F1, OR5H14, OR5I1, OR5M11, OR5M8, OR6C1, OR6C2, OR6K2, OR6M1, OR6N2, OR6P1, OR8G1, OR8K1, OR8K3, ORAI2, OSBPL3, OSBPL5, OTOF, OTOG, OTOL1, PABPC3, PABPC5, PACRG, PADI2, PAGE1, PAK6, PALD1, PALM3, PCARE, PCCB, PCDH10, PCDH15, PCDH17, PCDH7, PCDHA3, PCDHA9, PCDHB4, PCDHGA11, PCDHGA5, PCDHGB2, PCDHGB3, PCNT, PDE10A, PDE2A, PDE4B, PDE6A, PDGFRB, PDHA2, PDILT, PDP1, PDXDC1, PDZD7, PEG3, PELP1, PER3, PERP, PEX6, PGR, PHKB, PI3, PIK3R1, PIP4P2, PIP5K1C, PIPOX, PIWIL3, PKHD1, PKIB, PKLR, PLAG1, PLCB1, PLCB2, PLCB3, PLCH1, PLCL1, PLCL2, PLEC, PLEKHO1, PLPPR4, PLXNB1, PLXND1, PMS1, PNPLA7, PODNL1, POLR3B, POM121L12, POU1F1, PPP1R16A, PPP1R3A, PPP2R2A, PPP4R3B, PRAG1, PRB2, PRDM16, PRDM5, PREX1, PRKAA2, PRKCD, PRKCQ, PROB1, PROKR1, PROX1, PRPF40A, PRPF6, PRR14L, PRR32, PRRC2A, PRSS16, PRUNE2, PSD2, PSKH2, PSMA3, PSMA8, PSMD14, PTCD2, PTCHD4, PTGES2, PTPN13, PTPN18, PTPN4, PTPRA, PTPRB, PTPRD, PTPRF, PTPRG, PTPRH, PTPRM, PTPRO, PTPRZ1, PUM1, PUS10, PVRIG, PXDN, PXYLP1, PYGM, QKI, QNG1, RAB13, RAB2B, RAI14, RAPGEF2, RAPGEF3, RASGRP3, RBBP6, RBL2, RDH11, RELA, RELB, RELN, REN, RERE, REV3L, REXO1, RFX6, RGP1, RGS3, RGS4, RHBG, RIMS2, RNASE9, RNF113B, RNF17, RNFT1, ROBO1, ROCK2, ROS1, RPL22L1, RPS24, RPTOR, RPUSD3, RREB1, RRP7A, RSPO1, RTTN, RUFY2, RUNX1, RYR1, RYR2, SACK1C, SALL4, SAMD13, SAMD4A, SAMD9L, SATB1, SBF1, SBF2, SBK1, SCAF1, SCAND3, SCN11A, SCN5A, SCN9A, SDK1, SEC11A, SEC31B, SEC63, SELENBP1, SEMA4D, SEMA4G, SEMA6D, SESN3, SEZ6L2, SFSWAP, SGIP1, SGK1, SH2D2A, SH3BP2, SHANK2, SHLD1, SHROOM3, SIGLEC15, SIPA1L1, SIRT4, SLC10A1, SLC11A2, SLC16A1, SLC17A2, SLC17A6, SLC17A8, SLC1A7, SLC20A2, SLC35A4, SLC36A2, SLC37A1, SLC38A1, SLC45A4, SLC4A3, SLC5A10, SLC5A11, SLC5A12, SLC7A2, SLC8A1, SLC8A3, SLFN14, SLIT3, SLX4, SMG9, SNAPC4, SNCA, SNRNP200, SNTB1, SNTG2, SNX1, SNX13, SNX17, SNX18, SNX20, SOX1, SOX11, SOX8, SPAG17, SPATC1L, SPCS1, SPECC1, SPEG, SPINK5, SPMIP9, SPN, SPTBN2, SPTBN5, SRA1, SRGAP3, SRSF12, SRY, SS18, SSU72, ST6GAL2, STAB2, STARD9, STC2, STEAP2, STEAP3, STRN4, STUM, STXBP5, SUCO, SURF4, SVIL, SYBU, SYNE2, SYNPO2L, SYT17, SYT5, SYT6, TAF1, TAF1L, TAGAP, TAS2R50, TBC1D22A, TBX18, TBX3, TC2N, TCHHL1, TCOF1, TECTA, TEK, TEKTIP1, TENM3, TENT5A, TEP1, TET3, TEX14, TEX15, TEX264, TFEC, TG, THBS2, THBS3, THEMIS, THSD4, TIGD6, TIMM29, TIMM50, TINAG, TKT, TLN2, TMC7, TMED10, TMEM132C, TMEM14B, TMEM181, TMEM200C, TMEM39A, TMPRSS11D, TNFRSF11B, TNS4, TNXB, TP53, TP53BP1, TPCN2, TPO, TPSD1, TRAM1L1, TRAT1, TRIM2, TRIM24, TRIM31, TRIM33, TRIM38, TRIM58, TRIM60, TRIM7, TSC22D2, TSKU, TSNARE1, TSPEAR, TTBK1, TTLL2, TTN, TTYH3, TUBB8, TUBGCP5, TYR, UACA, UBA1, UBAP2L, UBASH3B, UBE4A, UBOX5, UBR1, UBR5, UFSP2, UGGT1, UGT1A6, UNC13A, UNC13B, UNC45A, UNC80, USH1C, USH2A, USP29, USP3, USP31, VARS1, VAT1, VCAN, VGLL3, VLDLR, VN1R4, VPS13A, VPS33B, VPS50, VRTN, VWF, WDFY4, WDR11, WDR24, WDR33, WDR64, WDR72, WDR75, WDR87, WHR1, WIPI2, WSB2, XIRP2, XKR6, XRCC5, XRRA1, YES1, ZAN, ZBTB10, ZBTB20, ZBTB21, ZC3H15, ZCCHC8, ZDBF2, ZFHX2, ZFHX4, ZFP36L2, ZFYVE1, ZIK1, ZKSCAN2, ZMIZ1, ZNF142, ZNF25, ZNF274, ZNF277, ZNF28, ZNF280A, ZNF281, ZNF284, ZNF311, ZNF35, ZNF366, ZNF385D, ZNF395, ZNF408, ZNF416, ZNF418, ZNF426, ZNF44, ZNF469, ZNF497, ZNF506, ZNF512, ZNF517, ZNF529, ZNF532, ZNF536, ZNF551, ZNF559, ZNF574, ZNF626, ZNF628, ZNF638, ZNF646, ZNF66, ZNF676, ZNF679, ZNF721, ZNF729, ZNF750, ZNF776, ZNF783, ZNF790, ZNF805, ZNF839, ZNF841, ZP4, ZSCAN1, ZSCAN18, ZWILCH

Column: 41417_2021_347_MOESM4_ESM.xls-C000-JMUDMJ-Gene
Caption: In the 14 included EP tumour samples, the analyses identified a total of 15,**2**  Supplemental Table 2
Genes (221): A2M, ABCC8, ACOT11, ACTRT2, AGL, AKAP5, AKAP7, ALDH1L1, AMD1, ANKFN1, ANO5, ARHGAP39, ARHGEF12, ARR3, ARSH, ASPDH, ASTN2, ATP8B4, BAP1, BBS12, BDH2, BPI, C11orf42, CACNA1C, CACNA1H, CARD6, CARD8, CBLL2, CC2D2A, CCDC62, CDH9, CDK17, CEP89, CLCN5, CLSTN2, CNOT6L, CNR1, CNTNAP2, COL22A1, COL2A1, CRACR2A, CSF3, CSMD2, CTNNA2, CUBN, CYP2F1, CYP4F3, DAXX, DCTN5, DDB1, DLGAP3, DNA2, DNPEP, DSCAM, DSP, DYNC1H1, E4F1, ECEL1, EHMT1, ELF4, EPHA7, EPS8L2, ERICH6, ETNK1, ETV5, F2, FAM117B, FAM135B, FCRL1, FRAS1, FSCB, FSHR, FSIP2, GABRA4, GDPD3, GFPT2, GLCCI1, GLDC, GPC5, GREB1, GRK3, GUCY1A1, HECTD4, HES6, HRNR, HTRA2, HUWE1, IGSF3, IL3RA, INSL3, INTS13, IRF4, ITPRIP, IWS1, JPH1, JSRP1, KCNB1, KCNQ2, KIAA1958, L2HGDH, LHCGR, LIMK2, LMTK3, LRR1, LRRTM3, LSM1, LSM4, MAGI2, MATN3, MCTP2, MPHOSPH10, MSH4, MUC19, MYO1F, MYOM1, NAA25, NDUFAF4, NECAB1, NFS1, NLRP1, NME8, NOL4L, NOL9, OLFM3, OR10S1, OR10Z1, OR2AP1, OR52E6, OR5T1, OR8I2, OTOP2, PABPC3, PAK4, PALLD, PARD3B, PASK, PCSK5, PLEC, POR, PPFIA1, PPRC1, PRKN, PRPF40B, PRR23E, PRRC2A, PRRT1, PSEN2, PTPRU, PWP2, RAI14, RELA, RELB, REV1, RHOT1, RIMS1, RNASET2, ROBO4, RP1, RPAIN, RRP12, RSPO4, RUFY3, SACS, SALL4, SAP130, SAPCD1, SCN1A, SEC23IP, SELENOS, SETDB1, SH3PXD2B, SHANK1, SHROOM3, SLC38A10, SLC7A3, SLIT3, SLK, SNX15, SOX1, SOX17, SOX2, SPTLC3, ST8SIA2, SUN1, SUPT20H, SVEP1, SYN3, TATDN3, TENM3, TEX46, TLK1, TMEM132B, TMEM132C, TMEM81, TOPAZ1, TRIM21, TTN, U2SURP, UPP1, URB2, USP54, VEPH1, WNK1, XIRP2, XRCC3, YES1, ZACN, ZAN, ZBED6, ZBTB7A, ZFAT, ZMIZ2, ZNF17, ZNF202, ZNF398, ZNF429, ZNF44, ZNF462, ZNF468, ZNF624, ZWINT

Column: 41417_2021_347_MOESM4_ESM.xls-C000-RCWM1J-Gene
Caption: In the 14 included EP tumour samples, the analyses identified a total of 15,**2**  Supplemental Table 2
Genes (1140): A1CF, ABAT, ABCA4, ABCA8, ABCB4, ABCC3, ABCC9, ABHD16A, ABI3BP, ACAN, ACHE, ACOD1, ACOX2, ACSM4, ACSS3, ACTL9, ACYP2, ADA, ADAM2, ADAM28, ADAMTS10, ADAMTS14, ADAMTS16, ADAMTS9, ADAT3, ADCY4, ADGB, ADGRA1, ADGRB2, ADGRG1, ADGRL4, ADGRV1, ADNP, ADTRP, AEBP1, AFDN, AGAP1, AGBL4, AGTPBP1, AHNAK2, AIFM3, AIPL1, AKT3, ALDH3B2, ALDH5A1, ALK, ALPK3, AMOTL1, AMPD1, ANGPT2, ANGPTL3, ANGPTL8, ANK1, ANK2, ANKMY2, ANKRD17, ANKRD35, ANO8, ANXA5, AOC1, APBA2, APOB, APOBEC3B, ARHGEF17, ARHGEF2, ARID3A, ARID3C, ARSH, ASAP2, ASAP3, ASB4, ASPSCR1, ASXL1, ATG16L2, ATL3, ATOSA, ATOSB, ATP13A1, ATP13A4, ATP1A3, ATP4A, ATP8A1, ATP8B2, ATP8B3, ATP8B4, ATXN7L1, ATXN7L3, AVEN, AXIN1, BAALC, BAG1, BAIAP3, BARHL2, BDP1, BEND7, BEST1, BFSP1, BLTP3A, BNIP5, BPIFB3, BPIFB4, BPIFC, BPNT2, BSN, BSPRY, BTN2A2, BTN3A3, C10orf90, C16orf96, C1QC, C1orf115, C1orf226, C1orf50, C2CD4D, C2orf68, C3orf22, C6, C6orf118, CA5A, CABS1, CACNA1A, CACNA1E, CACNA1H, CACNA1S, CACNB3, CACTIN, CALCR, CAMK2B, CAMKK2, CBLL1, CCDC112, CCDC141, CCDC175, CCDC8, CCDC85A, CCDC85C, CCDC9, CCIN, CCK, CCKAR, CCM2L, CCSER2, CCT3, CCT4, CD163L1, CD1E, CD22, CD34, CD3D, CD72, CDH12, CDH17, CDH22, CDH23, CDH4, CDH5, CDK13, CDK5RAP2, CEACAM1, CEACAM18, CEBPZ, CELF6, CEMIP2, CENPK, CEP20, CES5A, CFAP300, CFAP45, CFHR4, CGNL1, CHD6, CHDH, CHRDL1, CHRM3, CHST1, CHST6, CILP2, CIMAP2, CIMIP2C, CIMIP6, CIROZ, CIT, CLC, CLCN1, CLCN3, CLCNKB, CLEC17A, CLEC3B, CLIC6, CLK3, CLPTM1, CLTA, CLTCL1, CLVS1, CNGA2, CNOT2, CNR2, CNTN2, CNTN3, CNTN6, CNTNAP2, COL10A1, COL11A1, COL11A2, COL13A1, COL1A2, COL21A1, COL22A1, COL24A1, COL27A1, COL4A2, COL4A6, COL5A1, COL6A3, COL6A5, COL7A1, COL9A2, COLGALT2, COMP, COQ8A, CORIN, CORO1C, CPA3, CPA4, CPAMD8, CPN2, CPS1, CPSF6, CPZ, CRACD, CRB1, CREB3L1, CREB3L4, CREB5, CRMP1, CRX, CRYBG2, CSAD, CSMD1, CSMD3, CST9L, CTCFL, CTSK, CUX1, CUX2, CUZD1, CYFIP1, CYP1A1, CYP2B6, CYP2C18, CYP2C9, CYP46A1, DACT3, DAGLA, DAP, DBF4, DBNDD2, DCAF4L2, DCAF8, DCBLD1, DCD, DCDC2B, DCHS1, DCLRE1B, DCTN2, DDC, DDX43, DDX6, DEAF1, DENND5B, DIDO1, DISP1, DLGAP2, DLGAP3, DMRTB1, DMRTC2, DNAH1, DNAH12, DNAH14, DNAH17, DNAH5, DNAH7, DNAH8, DNAJC6, DNMT3L, DOCK11, DPEP2, DPP6, DRAXIN, DSCAM, DSE, DSEL, DST, DTNA, DTX1, DYNC1H1, EBF1, EDAR, EEF2, EFCAB3, EFHB, EGFLAM, EGLN3, EGR4, EIF3F, ELAPOR2, ELK3, ELK4, EMILIN1, EMILIN2, EML1, ENAM, ENPEP, ENPP3, EP300, EPB41L4B, EPHA10, EPHA2, EPHA3, ERN1, ERVV-1, ETNK2, EVC, EVL, F5, FAM120B, FAM120C, FAM131B, FAM135B, FAM149A, FAM186A, FAM222A, FAM234A, FANCF, FAR2, FASN, FAT3, FAT4, FBL, FBN2, FBN3, FBXO10, FBXO2, FBXO21, FBXO47, FCRL3, FGD6, FGF14, FIBCD1, FIGN, FLG, FLNC, FLT1, FMN2, FOXD1, FOXG1, FOXJ3, FOXR2, FREM1, FREM3, FRG2B, FRMPD2, FSCB, FSD2, FSHR, FSIP2, FZD7, GAB3, GABRA4, GABRB1, GABRG1, GALNT13, GALNT16, GALNT17, GALNT2, GANAB, GARIN1B, GATAD2A, GATD3, GBA2, GBP7, GCAT, GCSAML, GDPGP1, GFPT2, GGA1, GIGYF1, GIGYF2, GLDN, GLI2, GLS2, GMPR2, GNL1, GPC5, GPC6, GPR101, GPR158, GPR179, GPR31, GREB1, GREB1L, GRID1, GRIK1, GRIK5, GRIN3B, GSPT2, GSTP1, GTPBP1, GUCA2A, GZMM, H2BW2, HABP2, HAVCR1, HBG2, HCN1, HEATR4, HECTD4, HEMGN, HEPACAM2, HEY2, HIP1, HIVEP2, HLA-DRB1, HNF1A, HOXB1, HPCA, HPS5, HRNR, HS3ST3B1, HS6ST2, HSPG2, HTR1B, HTR3A, HTRA4, IARS2, IFI44L, IFNA2, IFNA6, IFNGR1, IFT172, IGFL2, IGSF10, IGSF9B, IKZF1, IL16, IL1RAPL1, IL1RAPL2, IL25, IL5RA, IL6ST, INF2, INHBA, INPP5B, INSRR, IPCEF1, IQSEC2, IRAG1, IRX1, IRX4, ISLR2, ISM1, ITGA8, ITGAD, ITGB7, ITLN2, ITPR2, ITPR3, ITPRID1, JPH4, JSRP1, KASH5, KATNIP, KCNA2, KCNA3, KCNC1, KCNJ11, KCNJ16, KCNJ3, KCNK17, KCNN1, KCNV2, KCTD9, KDM4D, KDM5B, KIAA0232, KIAA0319, KIAA0586, KIAA1549L, KIAA2013, KIF12, KIF13B, KIF14, KIF21B, KIF26B, KIF2C, KIFC2, KLF12, KLHL1, KLHL4, KLK12, KMT2B, KMT2D, KMT2E, KREMEN2, KRT2, KRT34, KRT5, KRT79, KRT80, KRT84, KRTAP10-1, KRTAP26-1, KRTAP5-1, KRTAP5-3, KRTAP9-4, LAMA1, LAPTM4B, LARGE2, LATS1, LILRB1, LINGO1, LINGO4, LMAN2, LMTK2, LMX1A, LNPK, LPP, LPXN, LRP1B, LRP4, LRRC36, LRRC4B, LRRC53, LRRC7, LSR, LUZP1, LZTR1, MACF1, MACROH2A2, MAGEB10, MAGEB18, MAGEL2, MAGI1, MAMLD1, MAP2, MAP2K3, MAP3K12, MAP3K13, MAP3K2, MAP3K4, MAP3K9, MAPDA, MAPK12, MARCHF2, MBL2, MCF2L, MCIDAS, MCM7, MCRIP1, MED20, MEGF8, METTL13, METTL9, MEX3C, MEX3D, MFAP3L, MGAM, MGAT5B, MIPOL1, MMP1, MMP19, MOBP, MOCS1, MOK, MPDZ, MRGPRX4, MRPL55, MRTFB, MS4A14, MS4A18, MSANTD1, MSH4, MT1B, MTDH, MTHFSD, MUC12, MUC16, MUC17, MUC19, MUC22, MUCL3, MYCBP2, MYF5, MYH3, MYH4, MYH7, MYO16, MYO3A, MYOC, MYOF, MYOM1, MYT1, MZF1, NAALADL1, NAPSA, NAV3, NBEA, NCKAP5, NCKAP5L, NCOR2, NDUFB9, NEB, NECTIN3, NEK10, NEK9, NELL2, NEXN, NFASC, NFE2L2, NFKBIL1, NIBAN3, NID1, NIPA1, NKX1-2, NLGN4X, NLRC5, NLRP11, NLRP14, NLRP4, NME1, NMS, NOG, NOL10, NOM1, NOSTRIN, NOTCH2, NOTCH3, NOXRED1, NPEPL1, NRAP, NRF1, NRG2, NRP2, NRXN3, NSRP1, NT5C2, NTM, NUDCD2, NUP155, NUP42, NUP98, NYAP2, NYX, OCA2, OCM, ODAPH, ONECUT1, OR10A6, OR10P1, OR13A1, OR13D1, OR1S2, OR2H2, OR2T4, OR3A2, OR4C15, OR4E2, OR4K2, OR4N4, OR4X1, OR51B6, OR52A1, OR5A1, OR5AC2, OR5AP2, OR5J2, OR5K2, OR5K3, OR5M10, OR6X1, OR7E24, OR8J1, ORC2, ORMDL1, OTOG, OTOP1, OVCH1, OVOL2, OXA1L, P3H2, PABPC1L, PADI4, PAH, PAK1, PAK5, PARD3, PARD3B, PAX4, PCDH10, PCDH15, PCDH17, PCDHA3, PCDHA5, PCDHB11, PCDHB2, PCDHGA5, PCDHGB7, PCDHGC4, PCK2, PCLO, PCNT, PCSK1, PCSK2, PCYOX1L, PDE10A, PDE3A, PDE4D, PDZRN4, PELI2, PEX5L, PFAS, PGLYRP3, PHACTR1, PHKB, PIANP, PIGO, PIGQ, PKD1L1, PKHD1L1, PKNOX2, PLA2G4D, PLB1, PLEKHD1, PLEKHG4B, PLEKHO1, PLIN2, PLS1, PLXNA3, PLXNA4, PNLIPRP2, PNPLA2, PNPLA7, PODN, PODXL, POM121L12, POM121L2, POMC, POMGNT2, PON3, POSTN, POTEE, POTEJ, PPDPFL, PPEF2, PPFIA2, PPFIA3, PPIE, PPIG, PPM1E, PPP1R37, PPP1R3A, PPP1R9A, PRAME, PRDM1, PRDM16, PRDM9, PRELID3A, PREX1, PRG3, PRG4, PRH1, PRKAG2, PRKN, PRM2, PRMT7, PRMT8, PROX2, PRPF40A, PRPS1L1, PRR12, PRR23A, PRR23E, PRRC2B, PRRT2, PRUNE2, PRX, PSG2, PTBP1, PTGER4, PTHLH, PTPRB, PTPRD, PTPRH, PTPRR, PTPRZ1, PTX3, PWWP2B, PXDNL, PYGM, PYHIN1, PYROXD2, QSER1, QTGAL, RAB28, RAD51AP2, RAD51B, RADX, RALGAPA2, RBBP8, RBBP8NL, RBFOX2, RBM12B, RBM19, RBM20, RBM28, RBMXL3, RDH16, REDIC1, REG1B, REG4, RELN, REV1, RGS20, RGS3, RGS7BP, RGS9, RGSL1, RHEBL1, RHOT2, RIC1, RIMBP2, RIMS3, RNASE8, RNF139, RNF144A, RNF215, RNH1, ROBO1, ROBO3, RP1L1, RPLP0, RPRD2, RPS6KL1, RPS7, RPUSD4, RRP8, RTL1, RTP4, RUNX1T1, RUSC2, RYR1, RYR3, S100A7A, S1PR1, SACS, SAMD9, SARDH, SASH1, SBK1, SBK2, SCAF8, SCN3B, SDC4, SEC14L6, SEC24C, SEMA3E, SEMA6C, SEPSECS, SEPTIN5, SERBP1, SERPINA12, SERPINA3, SERPINA4, SERPINA9, SETD1A, SETD1B, SEZ6L, SFMBT2, SFRP4, SFSWAP, SFTPA1, SGIP1, SGSM3, SH2D4A, SH3GL3, SHFL, SHROOM4, SIGLEC1, SIM1, SKIC8, SKOR2, SLC12A7, SLC13A5, SLC15A5, SLC17A4, SLC18A1, SLC1A2, SLC23A2, SLC24A4, SLC25A22, SLC25A31, SLC26A2, SLC2A12, SLC30A10, SLC30A4, SLC38A1, SLC39A5, SLC4A1, SLC4A4, SLC5A4, SLC60A2, SLC68A1, SLC6A11, SLC6A16, SLCO1B1, SLCO1C1, SLCO2A1, SLCO5A1, SLFN14, SLIT1, SLITRK3, SLITRK5, SLK, SLMAP, SMAP1, SMARCA2, SMARCAL1, SMC1B, SMCHD1, SMG7, SND1, SNRPC, SNRPF, SNTG2, SON, SORBS3, SORCS1, SP7, SPATA31D1, SPATC1L, SPECC1, SPG7, SPINT2, SPSB1, SPTBN4, SRP14, SRP54, SRRM2, SRSF4, ST18, ST3GAL3, ST6GAL1, ST8SIA5, STIM1, STRA6, SULF2, SUPV3L1, SURF6, SYDE1, SYNDIG1L, SYNE2, SYNGAP1, SYNPO, SYNPO2L, SYNPR, SYTL2, SYTL5, TAAR6, TAF1B, TAF2, TAF3, TAMALIN, TARM1, TAS2R7, TATDN1, TBKBP1, TBX4, TBXT, TCEANC2, TEKT5, TENM4, TESK1, TEX35, TFEB, TFF1, TFIP11, TGFB3, TGM5, THADA, THRAP3, THSD7A, THSD7B, TIAM2, TIMD4, TLE2, TLR4, TLR9, TMC4, TMC8, TMEM102, TMEM108, TMEM131, TMEM132B, TMEM132C, TMEM145, TMEM200A, TMEM25, TMEM250, TMEM61, TMEM94, TMPRSS3, TNFRSF10B, TNIK, TNXB, TONSL, TOP1MT, TP53, TPCN1, TPD52L3, TPRX1, TPSG1, TRIM15, TRIM3, TRIM67, TRIML1, TRIO, TRIOBP, TROAP, TRPM4, TRPV4, TSC1, TSC22D4, TSLIG3A, TST, TTC6, TTL, TTLL10, TTLL2, TTN, TUBA3C, TUBGCP6, TULP2, TXNDC2, U2AF2, UBA3, UBAP2L, UBR4, UGT2B15, UNC13C, USP15, USP36, USP43, USP44, UTP18, UTRN, VAT1L, VCAN, VIPR2, VLDLR, VPS13C, VPS13D, VPS37C, VPS53, VPS9D1, VSTM2A, VWA5B1, VWA5B2, VWDE, WDCP, WDFY4, WDR27, WDR33, WDR49, WNK2, XYLT1, ZAN, ZBED1, ZBTB16, ZBTB3, ZBTB49, ZBTB7A, ZBTB7B, ZBTB7C, ZFHX3, ZFHX4, ZFTRAF1, ZNF208, ZNF211, ZNF226, ZNF229, ZNF235, ZNF236, ZNF280B, ZNF285, ZNF292, ZNF33B, ZNF358, ZNF385C, ZNF415, ZNF416, ZNF418, ZNF461, ZNF467, ZNF469, ZNF485, ZNF517, ZNF534, ZNF536, ZNF541, ZNF556, ZNF562, ZNF565, ZNF585B, ZNF589, ZNF606, ZNF641, ZNF644, ZNF66, ZNF679, ZNF683, ZNF697, ZNF699, ZNF701, ZNF737, ZNF74, ZNF749, ZNF777, ZNF831, ZNF85, ZNF862, ZNF865, ZNF91, ZNF99, ZNRF3, ZSCAN18, ZSCAN5C, ZSWIM8, ZSWIM9, ZWILCH, ZXDC
